Source: Rummagene, which extracts columns of genes from supplementary tables. Genes are given as human symbols even where the study used another organism, and not in the table's order.

Genes (6): C9 C3 CD80 SEMA4D TWF1 NDUFA2
Column: 12889_2024_Article_18817.nxml-Table_3-item

Paper: PMC11089674
